Paper: PMC6111799
Gene lists read by software from the paper's tables and supplementary files (Rummagene). Names were converted to human gene symbols, whatever the organism studied; row order is not kept.

Column: sensors-18-02431.nxml--Term_1
Caption: devices. List of key terms which we use in this paper are listed in **Table 1**  List of Key Terms UsedCSDMFE-1FIBHCICNPITSCSL-1SFRTLvRTO
Genes (7): CS, DMPK, ERMAP, FBL, IRF6, MMP3, TCN1
